Paper: PMC8016890
Gene lists read by software from the paper's tables and supplementary files (Rummagene). Names were converted to human gene symbols, whatever the organism studied; row order is not kept.

Column: 41598_2021_86782_MOESM1_ESM.xlsx-T1_aseQTL-Unnamed_5; 41598_2021_86782_MOESM1_ESM.xlsx-T12_-_all_results-Unnamed_8
Caption: Three SNPs marking ASE were also identified as aseQTLs: rs**1**  Supplementary information
Genes (84): ACOT13, ACSL1, ASB5, ASPH, ATP1A2, BLCAP, CA2, CAB39, CASQ1, CAVIN4, CDC50A, CIPC, CMYA5, CUEDC1, CUTC, DHRS7B, DNAJC21, DST, EIF2A, EIF5, EMP1, FAM78A, FBP2, FBXO32, FHL3, GSN, HIKESHI, HSPA1A, ITGB1, KLF10, LPL, MAP4, MBNL2, MMADHC, MRPL9, MSRB1, MTUS1, MYL1, MYLK2, MYOM1, NDUFS1, NEXN, NXN, PARVB, PCMTD1, PDE4DIP, PDHX, PDLIM5, PECAM1, PFKM, PIGC, PLPP7, PPDPFL, PPM1L, PRKAG3, PTP4A3, REEP5, RGCC, RYR1, S100A16, SCN4A, SEMA4D, SHISA2, SNTB1, SON, SORBS3, SPARC, SQSTM1, STBD1, SVIL, SYNPO2, TMBIM6, TMEM109, TMEM182, TUFT1, TXNIP, VCP, VIM, VLDLR, XIRP1, XIRP2, YTHDF3, ZDHHC4, ZNF106

Column: 41598_2021_86782_MOESM1_ESM.xlsx-T7_VEP-Unnamed_5
Caption: Three SNPs marking ASE were also identified as aseQTLs: rs**1**  Supplementary information
Genes (227): ABCA3, ABHD16A, ABL1, ABR, ACSL1, ADAMTS2, ADCY9, ADIPOR1, ANKRD66, AOPEP, APC, ARIH2, ARMC9, ASB5, ASPG, ASPH, BAALC, BCL9, BHMT, BHMT2, BLMH, BMPR1B, C4A, CA10, CACNA1S, CACNB4, CARMIL1, CASP3, CCDC141, CCHCR1, CCM2L, CD44, CENPU, CFAP77, CHD1L, CINP, CLIC5, CMYA5, COA8, COL14A1, COL6A6, COPA, CORO7, CPD, CPNE3, CREBBP, CUBN, CUEDC1, CYP39A1, DAPK1, DDR1, DDR2, DLGAP1, DMGDH, DNAJA3, DNMBP, DST, EFCAB6, EHMT2, ENTPD7, EPB41L4A, EPC2, ERN1, FAIM2, FANCC, FARP1, FBP2, FBXO32, FER1L6, FIBCD1, FMNL2, GJA5, GLOD4, GLYR1, GPHRA, GRHL2, GRID2, GRIN2B, HCK, HMGCS2, HOMER1, HSPA1L, IFT43, IGF1R, IL6R, INO80D, ITGA10, KIAA0319, KLC1, LAMC3, LHPP, LPL, LPXN, LRP6, LY6G6D, LYPD6B, LYST, MAP2, MCC, ME3, MEP1A, MIGA1, MRNIP, MSH5, MTR, MYO6, NAGPA, NCALD, NCKAP5L, NCSTN, NEB, NEIL3, NELFE, NFKBIB, NID1, NTNG2, NUSAP1, NXN, OBSCN, OPRK1, OSBPL6, OTUD7B, PBX4, PCED1B, PDE11A, PDE4DIP, PDE5A, PDLIM3, PDZK1, PECAM1, PGLYRP3, PGLYRP4, PIK3R4, PITPNA, PLA2G4E, PLPPR1, POLR1A, POLR3C, PPL, PPP1R13B, PRIMPOL, PRLR, PRRT1B, PRSS38, PTH1R, RAI14, RBM8A, RD3L, RFX3, RHOBTB2, RIF1, RIPOR2, RNF115, RNF130, ROCK2, RPH3AL, RPS6KA5, RRM2B, RTN4RL1, RUSC2, RYR1, RYR2, SCN5A, SEC14L5, SERINC5, SESTD1, SLC18A1, SLC39A12, SLC44A4, SLX4, SNAP47, SNX25, SP140L, SPATA3, SPATS2, ST18, STBD1, STK39, SV2A, SYNPO2, TATDN1, TDRD9, TENT2, TEX2, THBS4, TMBIM6, TMEFF1, TMIGD1, TNXB, TRAM2, TRAP1, TRAPPC9, TRDMT1, TSNARE1, TTC12, TTC23L, TTC7B, TTF1, TTPA, TUFT1, UBN1, UBR1, UGT3A2, UNC13B, UNC5C, UNC80, VASN, VEGFC, VPS39, VWA7, VWA8, WDR17, WNT3A, WNT9A, XIRP1, XIRP2, XKR7, ZBTB16, ZDHHC4, ZFYVE21, ZHX1, ZNF174, ZNF205, ZNF213, ZNF354A, ZNF385B, ZZZ3

Column: 41598_2021_86782_MOESM1_ESM.xlsx-T9_TFBS-Unnamed_1
Caption: Three SNPs marking ASE were also identified as aseQTLs: rs**1**  Supplementary information
Genes (13): AHR, DR1, MZF1, PPARA, SMAD4, SP1, SP3, STAT3, STAT6, TAL1, TF, VDR, ZNF219

Column: 41598_2021_86782_MOESM1_ESM.xlsx-T11_miRNA_gene_targets-Unnamed_5
Caption: Three SNPs marking ASE were also identified as aseQTLs: rs**1**  Supplementary information
Genes (14): ASB5, CA2, CAB39, CMYA5, CUEDC1, CUTC, DNAJC21, HSPA1A, KLF10, LPL, MBNL2, NXN, PTP4A3, XIRP1
